Source: Rummagene, which extracts columns of genes from supplementary tables. Genes are given as human symbols even where the study used another organism, and not in the table's order.

Genes (399): EIF5A SERPINA4 LSAMP MAPRE2 MSLN APOB REG1A ACAN RBP4 CDH13 PPIA ICAM3 ENG LBP LCAT CD59 CLSTN1 PDIA3 PECAM1 HBB IL13RA1 PAPLN IGFBP2 SELL ADAMTSL2 LGALS3BP PRG2 RNASE1 RNH1 SERPIND1 MIA3 OSCAR HSPA8 A2M CDON CPN2 FCN2 RAD23B PZP LTBP1 VSIG4 CDH1 CAMK2B SERPINA10 HYOU1 AFM NAP1L1 UMOD TFF1 BCHE ITIH1 GC TNXB PLXDC2 ORM1 LRP1 APOD PCOLCE PSMA5 CD93 MEPE CFL1 DBNL TIMP2 SKP1 LRRFIP1 CADM4 C2 IGFBP4 GSTO1 BMP1 ADAM10 IL6ST CRELD2 TXNDC17 HAVCR2 ART3 CST6 PRG4 C4BPB SUSD5 C8A HRG B3GNT2 ENO2 PGAM1 CFHR2 CFB PARK7 TXNDC15 EFNB2 ICAM1 IL2RA YWHAE ARHGDIB CAPNS1 SERPINA6 NID1 DPEP2 FGL2 CACNA2D1 KITLG BOC VNN1 COMP GOLM2 RAD23A HSPG2 CAT GDI2 COTL1 CSF1 FKBP1A LAMB1 ADGRG2 IGF2 GAPDH ADAM9 SOD1 IL18BP CFP TBCA VIM COL1A1 PROS1 PROZ RTN4RL2 ALB P4HB COL11A2 PRNP AGT AKAP12 GNPTG OAF C1QA L1CAM NTM CLIC1 OLFM1 TFF3 YWHAG PDLIM1 SH3BGRL3 CD163 PTPRJ GPX3 TPT1 C5 CUTA TFPI MET FGB YWHAB C6 FLNA SERPINF1 CCS CHL1 NEXN LYPD3 CDH2 F10 F11R PTPRF TPM4 IGFALS DSG2 HBA1 CPN1 CDSN APOA2 MBL2 PPBP PMEL MEGF9 APOF NECTIN3 CNTN4 F5 C8G EFEMP1 B4GAT1 BST1 CANX COL18A1 SELP GUCA2A CDHR5 COLEC12 EEF1B2 ENO1 SPARCL1 CTSD CR2 VMO1 FABP4 NTRK2 FGFR2 CADM1 SCGB1A1 IGFBP5 PROC NRP1 IGFBP1 CD226 MEP1A TNC SPINK1 FTL TUBA4A MCAM ZNF587B GRN ICOSLG MMP2 FGG RPE HPR GPNMB F7 A1BG FGL1 C4B MTURN NEGR1 THBS1 EPHA1 PTPRG C8B LAMP1 TPM3 CFHR3 ACTG1 APOE SFTPA2 CDH5 CORO1C FABP5 VWF GOLM1 FBLN2 OLFML3 SPARC FCN3 ADGRF5 PLD4 MAPRE1 LRG1 COL6A1 PTGDS PHPT1 LDHB CFH SEMA4B SIRPA SHBG F8 DSC2 ABRACL DSC1 COL6A3 GHR TXN SERPINA1 ACTB C3 CTBS COL3A1 F2 CFHR1 AZGP1 CD58 ORM2 GLO1 APP RANBP1 ASGR2 FGA CALR MRC1 IGFBP7 KRT14 HP PKM HINT1 C1S WFDC2 CD44 HBD SRGN IGF2R YWHAZ SELE SIRPB1 MYL6 CP MAN1A1 LAMP2 TLN1 C1RL FCGBP GP6 VCAM1 KNG1 PCDH12 FBLN5 KDR C4BPA CD14 TREML1 FBN1 PRKCSH OIT3 ATRN SLURP1 CAMK2G PIK3IP1 ITIH3 IL1R2 PRDX6 C7 AOC3 PI16 CFHR4 PON3 NEO1 RGMA BOLA2 ART4 CFHR5 MYLK CD74 LMAN2 ABI3BP FBLN1 PGAM2 SPINK5 CTSB CFD ISLR PAM NPC2 ADAMDEC1 SERPINA3 JCHAIN RARRES2 CD48 B2M LTBP2 CCL14 ENDOD1 CD55 DAG1 NECTIN2 AMBP APOH C4A MMRN1 BTD CD276 GRB2 MTPN CD300A HPX ADAMTS1 C9 MASP1 DKK3 PLXNB2 CCN3 DNER ROR1 SERPING1 FTH1 DBH OSMR LGALSL CAST CTTN LGALS1 TAGLN2 AGRN APOC4 FCGR2A PLAUR F13B HDGF FLT4 IGFBP6 NUTF2 SOD3 LTBP4 APLP1 MMRN2 FCN1 LCN2 OPCML GP5
Column: 41467_2024_52894_MOESM4_ESM.xlsx-Data_S1-Supplementary_Data_1_Results_of_proteome-wide_differential_expression_analysis_FDR_0_05_and_validation_analysis_for_colorectal_cancer

Genes (566): ESAM NTRK2 JCHAIN OSCAR FCGBP PODXL CFHR2 MEGF9 CTSS ACTB C9 PLXNB2 MBL2 CAPNS1 LYPD3 LRP1 IGFBP7 MARCO CPN2 FBLN5 TF GRB2 FTH1 CCL14 FCN2 C1QB MEP1A F5 HLA-DPA1 COL11A2 NOTCH2 KRT10 ENO2 C7 SHBG CFHR3 RTN4RL2 COLEC10 OPCML BPGM CFHR1 SERPINA3 NRP1 C2 DNER LRG1 CLU PROC COLEC12 NRCAM ICOSLG C4A FGFR1 C1QC GOLM1 PLXDC2 IL13RA1 CD44 FCN1 CAST GP6 FGL2 CTSB C5 PLAUR TPM3 LRRFIP1 ECM1 F13B HLA-C COL6A3 MMRN1 FUCA2 ART4 SH3BGRL3 TPM4 CSF1R FGFR2 NUTF2 TNC SSC5D CD46 PHPT1 LCN1 NEXN GDI2 YWHAZ PMEL CD163 CORO1C REG1A YWHAE TWSG1 MAN1A1 IVL C1S MYL6 DSG2 LSAMP SELE GOLM2 PCOLCE COL3A1 VWF FBLN2 PTPRM LCAT CHL1 CD48 EIF5A CFD PEBP4 C1R GNPTG CAMK2B TAGLN2 CDH6 LAMP2 SPINK1 PTPRG VTN COMP SERPINA1 CALR CD226 PSMA5 APCS TYRO3 LPA AGT IGFBP4 S100A8 CAMK2G MIF GHR KDR RGMA MEPE PON3 MASP2 PRKCSH CBLN4 ITIH2 BOC OLFM1 PTGDS IGFBP3 APLP1 GUCA2B PZP IGFBP1 SERPINA10 PRCP IGF1 CACNA2D1 ROBO4 F7 CD55 MERTK ALB TFF1 IGF2R MAPRE2 LCN2 CPQ PGAM1 MST1 TPT1 MSLN DPEP2 ZNF587B F12 SELL SERPINF1 KIT APOH PRDX6 IGFBP5 FCMR CNTFR CDON CCN3 NAGPA NCAM1 NBL1 PGLYRP2 HP LYVE1 ADGRG6 CTBS CD93 CD300A ADGRF5 PPIA ADAMTSL4 CP CAT C4B B2M CHGB FKBP1A ORM2 IL6ST SELENBP1 MANSC1 ADGRG2 PCSK9 ALCAM EEF1B2 MASP1 SPARC CNTN4 YWHAG PAM EFNB2 C8G CANX PROZ ASGR2 OAF NTM RAD23A CDHR5 MTURN NPTX1 APOB LTBP2 F2 APP SERPINA6 TIMP2 F8 PLXNB1 PLG COL1A2 UMOD CUTA AKAP12 RPE LAMP1 IL18BP PEPD SLURP1 FGFR4 VSIG4 FTL ICAM1 MET PDIA3 SFTPA2 LILRA3 SERPINC1 FETUB FSTL1 VASN AHSG ADAMDEC1 IGFBP6 TIMP1 SLC39A14 CR2 VCAM1 C4BPA HSPA8 HABP2 P4HB F10 L1CAM PAPLN IGFALS CFB DPT EGFR IGH LMAN2 GSTO1 CNTN1 NTRK3 DAG1 ADAM10 WFDC2 CPN1 APOD C4BPB NECTIN3 MAPRE1 SCGB1A1 NEGR1 C6 ISLR RAD23B SRGN ITIH3 ADAM9 GPNMB BTD HBB PRG2 COL18A1 CD300LG CADM4 HGFAC NECTIN1 B4GAT1 IL6R C1QA APOA2 CTSD MIA3 LDLR IGK B3GNT2 F9 SELP PROCR FCGR2A FBLN1 MMP2 NPTXR CDH13 PON1 C8B SERPIND1 SPARCL1 ATF6B ADAMTSL2 GSN CTTN NECTIN2 CRHBP SKP1 CPB2 KNG1 ANGPTL3 MCAM FABP4 PGAM2 CLIC1 GP1BA LCP1 DKK3 YWHAB CD5L ICAM2 ITIH1 SERPINF2 SPINK5 GRN ENDOD1 THBS1 BMP1 GLO1 DBH AZGP1 CD74 A1BG TXNDC17 TGFBI FGFBP1 FLT4 ICAM3 ARHGDIB IGDCC4 FBN1 TNXB F11R FGL1 HRG CTSL CD14 MFAP5 ERP44 PLXDC1 SEMA4B FLNC KITLG MTPN CD276 COL6A1 CD248 MMRN2 APOC4 ROR1 TFPI FGG BST1 ORM1 SOD1 HPR PDLIM1 HSPA5 PRG4 TBCA GUCA2A IL1RAP SELENOP CDH1 HLA-A MRC1 APOM PI16 PTPRC CRELD1 FGB CRELD2 IL2RA MINPP1 LBP CPD IGF2 F11 SUSD5 KLKB1 CDH2 PRDX2 NTS CFL1 PTPRF TXNDC15 ADAMTS1 PKM IGFBP2 LAMB1 FCN3 COLEC11 LDHB RBP4 AOC3 HBA1 LILRA2 ACAN CD58 IL1R2 RANBP1 CEACAM1 OIT3 GPX3 NPC2 VMO1 C1RL PIK3IP1 AXL CD109 CFH CFHR4 ENG APOE PCDH12 NID1 CST3 OLFML3 DBNL SIGLEC14 SIRPA NCAM2 CFHR5 PRNP CRTAC1 BOLA2 KRT14 DSC1 AFM CRISP3 CADM1 LUM HINT1 ACTG1 CDH5 COL1A1 LGALS1 AGA PTPRJ AGRN ABI3BP ADIPOQ CCS RARRES2 TXN A2M CST6 FLNA CD59 QSOX1 SPP2 TLN1 RNASE2 VCAN LGALSL C8A FABP5 CLSTN1 C3 ABRACL PTK7 F13A1 EPHA4 RNH1 NEO1 SOD3 PARK7 EPHA1 AMBP ART3 PLD4 ADGRL4 FSHB LTBP1 SERPING1 NAP1L1 BCHE PPBP TUBA4A DEFA1 CDSN LGALS3BP CNDP1 FGA CSF1 GAPDH ENO1 C1QTNF3 CFP EFEMP1 ITGB1 HDGF PSAP VNN1 RNASE1 CAMP LTBP4 ATRN HLA-DRA SIRPB1 DSC2 COTL1 PROS1 TTR B3GNT8 TXNDC5 HAVCR2 MYLK TREML1 ALDOB TFF3 IDS IGL HPX GPLD1 ADAMTS13 HBD THBS4 VIM OSMR PECAM1 BCAM TGFBR2 S100A7 HYOU1 SERPINA4 GC GP5 FCGR3A HSPG2 INHBC BLVRB APOF
Column: 41467_2024_52894_MOESM4_ESM.xlsx-Data_S8-Unnamed_1

Genes (15): CR2 CDON TFF1 IGFBP4 CCN3 PZP WFDC2 TNXB APLP1 ADGRG2 PON3 LTBP2 COL18A1 IGF2R SELL
Column: 41467_2024_52894_MOESM6_ESM.xlsx-Figure_2_SourceData-Protein

Paper: PMC11473805
